Paper: PMC8177790
Source: Rummagene, which extracts columns of genes from supplementary tables. Genes are given as human symbols even where the study used another organism, and not in the table's order.

Column: CAS-112-2349-s003.xlsx-Sheet1-Gene
Caption: which were abundant both in patients with lung cancer (Figure 1B,C; Tables S1 and **S2**)  Tab S2  Click here for additional data file
Genes (19): HNRNPF, G6PD, ATP5F1D, IQGAP1, EEF1G, FLG, ATP5F1B, TJP2, KRT8, SPTAN1, DECR1, MYO6, MDH2, GDF15, PRDX3, PGM2, ERP29, NIBAN2, KL

Column: CAS-112-2349-s001.xls-Sheet3-Unnamed_9
Caption: and S2 and in lung cancer model mice, were screened out (Figure 1D; Table **S3**)  Tab S3  Click here for additional data file
Genes (68): ASAH2, KRT5, ICAM1, HSPA8, IL18BP, ATP5F1A, COTL1, TF, TPM2, NECTIN1, NECTIN2, KRT8, MCAM, TMSB4X, KRT10, TNC, CA2, PTER, ALDOA, NID1, COL11A1, NR2F1, LGALS3BP, SFTPC, MDH2, TGM3, A1BG, KRT1, YTHDF2, CFD, HSPE1, MYH6, MYH4, HSPA5, CFI, RPL12, ACTN1, SERPINA6, CTRC, PDIA3, DMBT1, P4HB, PML, DMP1, PSMA6, TNNT3, SERPINB12, KRT18, CTRB1, FRRS1, COL2A1, CPQ, PTK7, IDH2, SIAE, PLAUR, TPP1, AKR1B1, CYCS, ATP1B1, ATOX1, MDP1, CKM, TPI1, TKT, ALCAM, YWHAZ, COL6A2
